Gene lists read by software from the paper's tables and supplementary files (Rummagene). Names were converted to human gene symbols, whatever the organism studied; row order is not kept.

Genes (1005): GDI2 HLA-A LCAT ZGRF1 KRT6A C7 ENG CSRP1 A2ML1 AKR7A3 H3C1 EXTL2 FUCA2 AKR1C3 ASL CFB ITIH2 NUCB1 C8A MARCO ADH1B KRT72 ACTG1 FITM1 IGFALS CELA3B ENO1 TMSB10 GBE1 IMPA2 IDH1 CRYZ ANXA2 DSC1 GPT C1QC CCL14 CARD9 PRTN3 HNRNPK B4GAT1 RBBP9 MCM5 NRP1 H6PD CPN2 PSMA7 DDX46 CCL18 APOL1 GDA GSTO1 IL1R2 SERPINA10 RELN LGALS3 NAGA YWHAZ PATE4 NASP GPD1 CA2 TTN ECI1 ARPC4 RPS13 ADGRL4 APOC4 PEBP4 MBL2 OTC CAPN1 SPTBN5 GGT1 DMKN RPS3A CPB2 B2M EPHX1 PSME2 FGL1 HLA-C UMOD RPL17 OBSL1 ST3GAL6 ATG2A TUBA1B YWHAE ICAM1 F10 ALDH9A1 RAB7A ITIH1 MYL11 ALDH8A1 APOL5 PTGR1 HSP90AB1 FDPS PGAM1 CST6 NPC2 MSN TF IL6R RPL18 NAGPA SFN ANXA4 C4B AGL DPEP2 HBG2 PLEK LEAP2 PIP NDRG2 PRH1 TMSB4X LAMA2 PSME1 PGLYRP2 AXL ACSL1 FAM151A PHB1 ERAP2 MYRF HSP90B1 PMEL HBA1 REG3A NDUFC1 SMPDL3A SOWAHC FLG CR2 CFHR2 PDZD8 VIM FBP1 CPA4 NEGR1 IL18 GDI1 COL12A1 KRT2 GSTM1 CPN1 F13B FERMT3 KRT18 ISOC1 CD84 VDAC3 LPA MTPN FLT4 CALML5 IDE LILRA2 C5 CACNA2D1 ITLN1 LAMP1 CTNND2 ECM1 ACTBL2 PPIA ADH4 CNTNAP4 LMAN2 KHSRP APOC2 S100A9 APOD PIK3IP1 SAR1A PSMB3 LGALSL MET SELENBP1 TPM4 GRHPR ISLR BIN2 GP6 AZGP1 VWF LRP1 XDH MAN1A1 MASP2 FBP2 GP1BB CTSV SRGN RIDA RPS9 LILRB5 PTPRG SEC24B CNN2 QDPR APOH PRDX6 SETBP1 BHMT FUOM BANF1 AFM SERPIND1 ASS1 ACTN1 REEP6 FETUB PLTP NAGLU H2BC12 APOF CD163 NEU1 NIF3L1 C6orf132 MSMB C8B SLC38A10 F11R LCN2 CPS1 SELP HSPA4 COL6A2 MAN1C1 GP5 C1RL ACTR3 PZP ZBTB45 STXBP5 TXNRD1 MYL1 AMY2A FBN1 PABPC1 TPM1 GSS MEGF8 EEF2 PRDX3 KRT80 DBI SERPINF2 MINPP1 APOA2 SECTM1 SERPINF1 ADIPOQ CST3 VCL TNFRSF12A CD44 SORD PLS3 RARRES2 WFDC2 PCYOX1 GPNMB HBB GPI F8 ETFDH BLTP2 SPRR2E PRPF19 ILK DEFA1 SNRPD3 ABHD14B CCT6A FAH DSG2 PSMB5 HSPA8 HRNR BRWD1 ALDH2 GPX3 ATP2A3 KRT16 COL1A1 TPI1 ORM1 MDH1 IGFBP4 IGF1 PEPD LYVE1 FGB SLC25A6 FABP4 HPR CDHR5 TKT KIF5A SIRPA ENPEP TTR LCP1 ITGA2B CDH13 CENPI CLIC1 RDH11 S100A11 MAT1A PROC FAM3C FAM50A SFTPB H1-4 S100A8 INHBC MST1 COL6A1 FTCD HSPB1 VASP THBS2 H2AC4 SERPINB3 PSMA4 FCGR3A ADAMTSL2 VCAM1 TARS1 DSG1 YWHAB SPP2 SERPINA7 DPP4 PTPRM RNH1 EFEMP2 RNASET2 SPINK5 CD109 C3 NID1 PDIA4 RPLP2 KRT84 LTBP2 PROCR CD248 MYH1 CAMP BPIFB1 CHL1 KPLCE RCC2 ITGA1 TCN2 PRAP1 APOE CPQ EXT1 CFP RNASE2 RANBP6 ARPC5 SERPINC1 VNN1 HYI ANXA3 FRMPD1 ALDOB SOX5 PGD CD59 SHMT1 COL3A1 SAA1 CCDC126 SNED1 TGFBI JUP LOC102724971 LAMB2 PRAME PGM1 OLFM1 B3GNT8 SERPINA1 CA1 HSPE1 FGG MYH14 RBAK CHGA KPRP CRTAC1 PKM ACAT1 MTHFD1 CNTN3 PEBP1 PTX3 SPARCL1 SMPD1 POF1B HSPA1A SOD2 OAF HPD STOM SAA2 CLEC3B CHI3L1 HNRNPM BLVRB GOPC KIT PRSS2 VSIG4 GNAO1 KRT27 FGA LDLR CTSD ABCB9 GNMT FAM20C CCN5 LTF CALR KRT78 GLUL ALB DCD FAM135B CTSH RPLP0 PLXDC2 CNTN1 BTD TUBB1 KRT33A SLC2A3 C4BPB CCT7 GKN1 C1QTNF3 OGN PAM DSTN GOLM1 ICOSLG FANCA ADA2 PSAP TULP1 ROBO4 GPRC5C CFHR4 SAV1 CFL1 ATP5F1A CPA1 LDHA PARVB PROS1 MYH9 C1S JCHAIN C4BPA TALDO1 FCN3 DDX55 SSB GSTP1 APOM PPBP CTSZ SPARC KRT14 RNASE1 TRPV2 SHBG C1orf56 SERPINA5 CADM1 LTBP1 LYZ HYOU1 ALDH1A1 KRT3 SPAG6 PSMB8 F13A1 AKR1B10 FBLN5 TUBB4B ATP5F1B PIPOX GPLD1 FBLN1 ARHGDIB PSMD8 PSMA3 SIGLEC14 CYTH1 ANKK1 TUBA1C ACTR2 EPPK1 ARPC1B UGP2 PSMB6 NT5E FGFBP2 CILP ALDH1L1 EPHA1 PON3 HBD KRT5 SERPING1 COMP PNLIP PLG HNRNPA3 LCN1 TGOLN2 PTPRJ PPIB ANGPTL6 CTSF KRT13 CFHR5 RPL7 KRT76 B4GALT1 GGH PCSK9 TKFC AKAP9 RAP1B TIMP1 ARG1 LGALS7 NOTCH3 CAVIN2 ACTB PCK2 HAL RAB6B ANKRD61 PSMB9 ZNF337 HMCES PAPLN PRNP CFI NOTUM CORO1A TSKU PTPRF TGM1 CD55 RBP4 RNPEP ZC3HC1 PTMA PROZ SSC5D ATF6B PDLIM1 BASP1 TNC C1QB LAMP2 DSP C2 ANTXR2 ZYX TAGLN2 KRT83 NANP ENO3 PRG2 PODXL PRDX2 IARS1 C1QA BCAT2 LBP ALDOA MB APOA5 PGLYRP1 CFHR3 LRG1 UPB1 IGFBP3 ATRN YWHAH ACY1 CFD MASP1 IL1RAP LDHB UBB HSPG2 TGFB1 FN1 C1R MPO NECTIN1 FCGR3B NOS3 PYGL ART4 SLC4A1 IGLL5 DAG1 KRT77 PF4 DYTN LIMS1 ITGB1 ANKRD11 HYAL1 ATF6 F11 GOT1 DDT CRP OIT3 AGT RSU1 PDIA3 CD58 ALX4 S100A6 LRRC15 MAT2A SERPINA3 CTBS COL6A3 LILRA3 PSMB1 IGFBP5 SCGB1A1 PGK1 CTSG RAB11A TFPI GSTA1 CDHR2 PRKCSH SNRPB KRT73 CTSB LUM NUDT6 MMP9 NCAM1 CBR1 CCDC73 KRT23 AGXT POSTN KRT1 ITIH3 ADH5 IGLL1 SELENOP LMAN1 S100A12 CDH1 APOB PTGDS ALCAM GFI1 CSF1 FAP P4HB HP ORM2 CP CSTB PSMB2 PVR WARS1 ACP5 ANGPTL3 PLOD1 ZNF257 NRP2 KRT19 CD93 HSPA5 ALOX12B MRC1 PSAT1 AOC3 TIMP2 AGAP2 LOC102723407 COLEC11 SND1 APOC3 TMEM190 C4A CASP14 EEF1G APOA1 KCTD12 OLFM2 TNXB LAP3 VTN HEXB CLU CTTNBP2 PIGR CNDP1 ALDOC RPL22 HGFAC ICAM3 F12 UROC1 SFPQ RAN CFHR1 GM2A A2M CDH5 APOC1 GP1BA TGM3 BCHE HSPA9 PSMA5 PSMA2 PLA2G7 CFH MNAT1 HTRA1 LTA4H SOD3 MMRN2 GRN SEMA4B TLN1 CKM DCXR DBH CKB OSMR SERPINB1 ILF2 LAMB1 GCLC RAB27B KRT6B NRCAM F2 TXN IGFBP7 DSC2 CETP ACAT2 PCOLCE PLXNB1 A1BG VCAN MYL6 HSPD1 SVEP1 IHH EFEMP1 DECR1 SERPINB5 VDAC2 RHOA KRT79 PKP1 DUSP14 MCAM CYB5R3 APCS MYL12B AHNAK EBI3 BPGM CST4 UBR4 CLTC ITGB3 PSMA6 GSN PDZK1IP1 YWHAG ADAMTS13 PDCD6 PON1 PSMB4 SERPINA11 RFLNB MARCKS SERPINB12 RPS28 SPEF2 ARF3 PI16 FTL ABI3BP F7 BMP1 HMGCS1 CDK5RAP2 F5 RPL9 KRT17 SLC3A2 CORO1C DTD1 PRG4 SERPINA4 CD5L IL6ST CDH2 DPYS PSMA1 IGFBP1 CALM1 QSOX1 PARK7 CTSS PSMB10 ACO1 MGP MAN2A1 DNPEP GSR SAE1 MSLN ACAA1 APMAP RPL14 GANAB CSF1R KLKB1 EIF5A PFN1 SAA4 FGFR1 RACK1 FSTL1 IGFBP6 HPRT1 GC HSP90AA1 NAP1L1 GNB1 KRT9 PRSS1 KRT85 SPP1 ABCB7 CYC1 HABP2 FLNB SARDH SELL AHSG GLIPR2 LMNA PCDH1 PLA2G6 PCDH12 CAP1 CST1 FUCA1 MAPRE2 THBS1 CDH6 ADAMTSL4 ADGRG6 CAPNS1 KRT15 COLEC10 ABCA1 H4C1 ACTA1 GUCA2A EIF1AY C6 CCN2 F9 QPCT FCN2 C1QBP APOA4 IGF2 SBSN CNDP2 KNG1 G6PD ENPP2 EEF1A1 SERPINA6 CELA2A ELANE REG1A MGAT1 WDR1 RNASE4 TFRC MTMR1 HPX GAPDH HRG PAK6 THBS4 GNPTG AMBP TYMP LILRA5 LMLN NME1 S100A7 PES1 BLMH ANPEP ABAT TIMD4 AMDHD1 IL33R LEPR S100A14 ACE CD99 SPINK1 PLD3 EMILIN1 FLNA ICAM2 ASGR2 SFT2D1 FABP1 SH3BGRL3 ERAP1 CD14 FRAT1 TBC1D14 FGL2 PRDX1 BST1 ADH1A LAMC1 MMRN1 CSTA CAT RAC2 B3GNT2 RPSA CHIT1 IGFBP2 C8G GLUD1 ITIH4 CRISP3 GSPT1 ANG C9 IGF2R UTP11 RAB1B RAD51AP1 ALPL KRT10 LGALS3BP FCGBP ARL2 CTSC CTRB2 CCDC51 FH SLPI COL18A1 CHST9 FLG2 FCGR2A MYOC CKMT1A MMP2 PCDH18 PNP CES1 VASN
Column: bmjonc-4-1-s002.xlsx-table_s1-gene_symbol

Genes (691): CFB PSAT1 SCGB1A1 CDH1 C8G SERPINA1 CTSF THBS2 CTSS IGFBP4 LYVE1 MARCKS ILF2 PPBP TIMP2 YWHAZ GANAB TTN C4B S100A7 DSP HABP2 REG1A CFHR4 QSOX1 NOTCH3 PRPF19 LILRA2 BST1 RARRES2 HSP90AB1 ASS1 HSPB1 LUM TAGLN2 HSPA5 AFM MYL6 GOLM1 ZGRF1 DBH H4C1 UGP2 CALML5 CSTA APOE GOT1 ATRN RFLNB FGA CST3 POSTN RAB11A SNED1 IGF2R ADAMTSL2 FAH ITLN1 A1BG SAV1 COL6A3 TGOLN2 SBSN ALB ACY1 PKM MAN1C1 CFHR5 PLXNB1 B2M C1QC CD5L LRP1 THBS1 CELA3B ANGPTL3 SERPINB1 CNTN3 CHST9 RNASE4 CPS1 P4HB CCDC73 PTGR1 TMSB4X CCDC51 IGFBP6 CELA2A MNAT1 GM2A ADH1B BMP1 ENPP2 RANBP6 GP1BA LAMP1 ECM1 ACO1 CARD9 ZNF337 GUCA2A ACTBL2 TNXB PES1 LAMB1 PROCR ROBO4 PDIA3 TLN1 GSR COL18A1 FRMPD1 ABCA1 ACAT2 FUCA2 TPI1 S100A6 CD248 CPN1 TUBB4B ACP5 CFP WARS1 TFPI PAM ICOSLG ORM1 IGF1 TPM4 PGM1 DSG2 B3GNT2 UBB PSMA4 ADAMTSL4 MMRN1 IGFBP7 VNN1 S100A9 RBBP9 CD93 AHSG PSMB3 SRGN COLEC11 KRT17 CFD KRT2 EEF1A1 NAGA APOA5 EXT1 NCAM1 PTPRF HEXB MDH1 RNASE1 ADIPOQ KIT ACTB MEGF8 FAM3C HRG RBP4 PSMA2 MSLN MTHFD1 LGALS3 CTNND2 RAB1B PDZK1IP1 TIMP1 JUP SAA4 FCN3 CPN2 HSPA1A KRT78 ILK CD55 C6 KRT83 CES1 FUCA1 IGFBP1 SIGLEC14 APCS B4GAT1 CTSZ HBB PZP PGLYRP2 SPP2 COMP SPARCL1 PSMB6 ITGA2B PRG2 CD44 ALX4 SERPINA4 LMAN1 LCP1 MBL2 CCL18 CPA1 C9 CD59 PCOLCE IL1RAP ARL2 EXTL2 PRSS2 FITM1 TF HSP90B1 HSP90AA1 B3GNT8 F2 AXL PLG FN1 OBSL1 SPAG6 F8 FABP4 SERPINF2 PTPRG COL3A1 MMP9 CDH6 WDR1 ART4 CSF1 GPNMB COLEC10 PLS3 IHH LAMC1 IL6ST CFHR2 MCAM BHMT KRT6A IGF2 H6PD PLEK LDHB SERPINA3 VTN FTCD ANG KPRP KRT1 VASN ALCAM AGT CRISP3 CHL1 DSC2 APOC3 CHI3L1 PRDX6 CPB2 DDX46 MMP2 PROS1 OAF KRT14 BRWD1 HBA1 CLEC3B TNC PRAP1 CTTNBP2 DEFA1 CDH5 LCN2 MST1 ECI1 KRT73 OLFM2 HSPD1 APOC4 LTA4H PROZ PSMA7 SAE1 CD99 DCD FAM135B KRT16 MGAT1 HYAL1 HPX C4BPB PF4 SFTPB PATE4 PRDX2 MYOC GSTA1 ADGRG6 ENO3 FBLN1 NID1 CNTNAP4 LAMA2 CRP PSMA6 CAP1 PTPRJ TMEM190 DAG1 GSS SH3BGRL3 PYGL ACTN1 S100A8 PCYOX1 BTD AMY2A CFHR3 CTRB2 OSMR PSMB4 NASP HYOU1 AHNAK IGFBP5 ADA2 PIGR FCGR3B APOB GPI PCDH12 GP5 LAMP2 APOA2 FGB PNP C1R MAN2A1 PCK2 PLA2G6 ACE IGFBP3 APOL1 NEGR1 BASP1 SOD3 FETUB ORM2 MB PROC H2AC4 KNG1 ENO1 HGFAC CTSH MARCO HTRA1 ACTG1 DPP4 ALDOC CALM1 F7 BPIFB1 HPR CNTN1 FBLN5 TTR ADAMTS13 GKN1 H2BC12 PRKCSH ERAP2 C1QA BLMH C7 GLIPR2 ICAM3 SPARC MPO C1orf56 FCGR2A PFN1 F5 DCXR MYH9 SSC5D MMRN2 CFI MINPP1 CALR KRT9 PARVB LYZ OGN PSMB1 YWHAG ITIH1 ATP5F1A GRN OLFM1 CTSD SELENOP F10 ARPC4 PSAP CDK5RAP2 KPLCE CTBS F13B GNPTG LILRA3 PRTN3 AOC3 LAP3 AGAP2 UMOD PGAM1 ENPEP FAM20C APMAP FCGBP APOD GNB1 ANPEP TALDO1 IDH1 FLT4 KIF5A C4A FGG GGT1 CFHR1 KLKB1 SELENBP1 ENG CCL14 RAP1B LDHA ZYX SERPIND1 GOPC TUBB1 TMSB10 RNH1 SERPINA7 LPA COL6A1 C2 HBG2 VCAN ARG1 FABP1 STXBP5 PSMB2 A2M FBP1 CETP HRNR COL6A2 BCHE STOM HMCES PCSK9 NECTIN1 NUCB1 ICAM2 GPX3 APOF PPIB LMLN CACNA2D1 APOC1 ELANE CD14 FTL DSG1 HBD CDHR5 HP IGFBP2 PRDX1 FCN2 SERPINA10 UTP11 PSMA5 YWHAE SIRPA LMAN2 NRP2 GPT F11 AMBP C8A PVR CRTAC1 ST3GAL6 PAK6 REG3A QPCT APOA4 VCL DDX55 C5 CDH2 CSTB CAT PSMA3 MGP SVEP1 PSMA1 KRT5 PI16 ICAM1 DMKN PEBP4 NRP1 CDH13 CSF1R TSKU TUBA1B CA1 CTSB SERPINA11 ALDH2 ANTXR2 APOC2 SORD KRT13 FSTL1 FLNA ACTA1 SELL KRT10 PPIA HYI ASL CPQ GPLD1 SLC38A10 TYMP CAPN1 MASP2 CHGA LBP FGL1 APOH ERAP1 YWHAB SELP PEPD KRT6B HSPA8 F12 CNDP1 SLPI VSIG4 SLC4A1 ABI3BP PGK1 CDHR2 LRG1 FRAT1 ITGB3 ADH4 ITIH2 SERPINA5 TFRC OIT3 SHBG GAPDH HPD PON3 ALDH9A1 DPEP2 RELN UROC1 CLIC1 EFEMP2 APOM CP MASP1 ABCB9 EEF2 PRG4 INHBC HLA-C FLG2 SLC3A2 PODXL SAA1 HSPG2 CD109 SPP1 F9 CAMP CORO1A TXN PRSS1 DYTN IL1R2 NAGLU CD163 PTGDS PEBP1 TKFC PIP KHSRP NIF3L1 SERPINA6 CTSG MAN1A1 CENPI C8B C1QB PCDH18 CCDC126 GC ALDH1A1 SERPING1 LGALS3BP RBAK ALDOA B4GALT1 COL1A1 UBR4 TKT VWF CST6 PTPRM CYTH1 ADGRL4 BLVRB APOA1 GSN FCGR3A ABCB7 CFL1 DDT NPC2 HLA-A ITGB1 C4BPA NDUFC1 PLTP SERPINF1 CA2 GGH MRC1 C1RL SPTBN5 CADM1 CFH FBN1 LTF MSN ITIH3 PLXDC2 ASGR2 C3 GDI2 PLA2G7 ITIH4 PGD CLU EFEMP1 AZGP1 SERPINB3 TGFBI FAM50A FERMT3 ALDOB GSTO1 THBS4 LCAT PCDH1 SOD2 SAA2 GLUD1 CAVIN2 SEMA4B VCAM1 F13A1 PON1 SERPINC1 C1S IGFALS
Column: bmjonc-4-1-s003.xlsx-table_s2-gene_symbol; bmjonc-4-1-s004.xlsx-table_s3-gene_symbol

Paper: PMC12161431
